Paper: PMC3799953
Gene lists read by software from the paper's tables and supplementary files (Rummagene). Names were converted to human gene symbols, whatever the organism studied; row order is not kept.

Column: NIHMS510851-supplement-5.xlsx-Sheet1-genes5p
Genes (75): ADAM17, AGAP2, AGK, AKAP6, ARID1A, ASH1L, ASL, ASPNAT, ASTN2, BCAN, CAND1, CAPZB, CCDC127, CHD7, CHID1, CLTA, CNN3, COBL, COL26A1, COQ8B, CTSC, DGKD, DIP2B, EGFR, EIF4H, EML4, EPHB2, ERF, FAM13C, FGFR3, FREM2, GALNT17, HOXC10, LANCL2, LNX1, MAPK1, MDM2, MTOR, NFIA, NFX1, NUCKS1, OS9, PBXIP1, PIGU, POLR2A, PPP2R2B, PSMD1, PSPC1, RBFOX2, RHEB, SCNN1A, SDC4, SEC61G, SENP3, SLC25A26, SLC35E3, SMAD4, SNTB2, SPRING1, SRP68, SSR1, ST8SIA4, TBC1D14, TDRD3, TFG, TMEM120B, TSC22D4, TSFM, TXNDC15, VOPP1, WDR20, XRN1, YEATS4, ZNF544, ZSWIM4

Column: NIHMS510851-supplement-5.xlsx-Sheet1-genes3p
Genes (67): ADGRG7, ALG14, AP1M2, ARPC2, ATP23, AVIL, BEND5, CAMP, CASK, CRCP, CRYL1, DMD, DNER, DYNC2I1, EGFR, EGLN3, ESD, GET3, GGCT, GNS, GSK3A, GTF2I, HTRA3, IL22, IMMT, INHBE, INTS11, KIF5A, LGALS2, MDM2, METTL1, MTRF1, NCOA6, NTRK1, NUMBL, OS9, PAM, PM20D1, PMVK, PPM1H, PPP1R9A, PSPH, PYM1, QKI, RAB38, RAX, SEPTIN14, SMYD3, SPACDR, SPCS1, SPMIP6, SPP2, TACC3, TAF8, TMEM67, TNFRSF1A, TNFRSF21, TOX, TRPM8, UBE2R2, UBQLN4, UBR4, USP18, USP46, VPS4A, WRAP53, YWHAQ
